Paper: PMC12350179
Gene lists read by software from the paper's tables and supplementary files (Rummagene). Names were converted to human gene symbols, whatever the organism studied; row order is not kept.

Column: 43587_2025_927_MOESM2_ESM.xlsx-6_DEG_of_RNA-seq-Unnamed_1
Genes (1509): BTBD2, MORF4L2, MBD2, BMP8B, ZSCAN18, MAP1LC3B2, TRAPPC12, PCGF5, ACVR1, UTP25, CLMP, WDR82, KLC1, DIP2A, LRRC8D, NR4A2, DIRAS3, TMEM229B, YWHAE, TMEM254, GJA1, MAPRE1, CDK16, NCKAP5L, CNOT10, ANKRD44, GTF2I, C8orf82, RPL10A, EP300, DRAP1, PAK1IP1, SNRNP200, FZD7, RELL1, EFHD2, ZZEF1, TPD52, RPS6KA3, ZNF217, ULK3, RAB18, ADAM10, IMP4, ABRACL, SGK1, GPSM1, PDCD4, LCT, CRYBG3, TPMT, EIF5A, PSENEN, PARP9, TCEAL1, STRAP, LIMS1, TPM1, PPP4R3B, MARK4, RNF144A, SNRPF, POLR1F, FJX1, RAD23A, EIF2S3, CDC42EP1, POU2F1, PRSS23, XPR1, KDM3B, TBK1, DCTN6, PHLDA1, DCTD, TK2, RSRC1, BACC1, TNS2, RAB22A, HSD3B2, CLCN6, EIF1AX, VEGFA, SUMF2, MSI2, CHSY3, FOXK2, SRPK2, DUSP23, STK17B, MARCHF8, PPP1R18, ACYP1, UFM1, GCN1, POGZ, C12orf57, GBF1, RPS27A, STX5, ANXA4, ARF3, SPCS1, PDK3, NCOA7, MOB1A, FOSL1, CIAO2A, GFUS, TUBB4A, USP13, TM9SF4, NRAS, FKBP5, TPM2, AFG3L2, TPGS2, THTPA, ADCY9, TOP2B, HS2ST1, POMP, GALC, DYNLT3, BCL2L13, AKAP12, RSL24D1, CHMP4B, PFKL, ING1, AGO3, PC, CNPY3, TOMM70, UGCG, CCBE1, INPP1, RNPEP, PCSK9, SUN2, GBA2, NPIPB4, LIFR, MACIR, IGFBP3, ACTB, ITM2C, TMED2, MAP3K15, PRPF40A, RASSF4, RUFY3, PTBP3, ABCC3, LSM6, MMP19, DPYD, ELP3, MAP4, NAPG, RPS23, GRPEL2, TBC1D23, NDEL1, MTPN, ATP5PF, SAV1, ATP13A3, COL4A2, AP3D1, DSE, ARSK, UNC5C, DEK, FGG, SELENOT, C2orf66, HPS5, PTOV1, KLF12, TANC1, HSF2, TCEAL9, RPL4, ECH1, NSG1, GUCD1, NPTX2, R3HDM2, SERTAD2, ST6GALNAC6, CLIC4, PI4KA, ARHGAP21, ARMCX6, SPEN, LSM8, RPL13A, TMEM63A, ACACA, RAB4B, MCAM, PCNX3, EEF1D, VPS39, OAF, SDC4, DAP, C1orf115, DIS3L2, HARS1, TMEM167B, SARDH, SLC71A1, NAB2, TMEM200A, DRC8, TAGLN, S100A6, RPS17, SEC62, E2F7, SLK, UBLCP1, NPLOC4, SLC19A2, PPP1R15A, NADSYN1, MBD6, TRIM5, CARM1, SNX27, TNPO1, TTC38, SKIC2, FAM117B, SEC14L1, WDR20, KLC2, PIK3R2, MKLN1, BMERB1, COL6A3, YARS1, FBXO10, CNN2, COXFA4, AMZ2, REEP3, PLXNB3, PAK4, EIF4B, BCOR, SMAD5, TGM4, NSMCE2, LRIG1, HSP90AA1, CTSD, DOCK7, CBLB, ZNF493, YRDC, DUOXA2, EIF4E, ELP6, ZNF430, MTHFD2, GATA6, PPM1A, HERC2, SERBP1, ZFAND2A, PCNP, AP2A2, RPLP0, PPL, CLTCL1, GADD45G, COL6A2, ANTXR2, GLG1, PPP1CB, PLEKHH1, USP9X, CAPN1, MAF, SMG5, MERTK, FOXN2, SLC9D1, ATP6V0E2, DPH3, MVD, HSPB3, CCNH, HNRNPK, PIP4K2A, PER1, MOSMO, RBM17, SELENOF, YWHAQ, CTNNAL1, EML3, DNM2, ATP6V0A1, RDX, ZNF687, TRIOBP, SEC23B, TCAF1, HSPH1, UBE2V2, OLA1, HSPA9, KRT8, MDH2, ACVR1B, DHX16, HLA-A, HSPG2, RPS27, UBALD1, COX11, PUM3, CEBPZOS, OSTM1, IVD, PDK1, DEPTOR, RABL2B, USP32, MOB3A, KTN1, BEX4, NEBL, PHF6, C8orf33, MYL12B, GOLM2, ZMYND8, OTUD4, MYO6, ABCC4, ACSM3, KCTD9, DUSP16, ITGB1, DYNC2I1, PNO1, HERC1, EMC6, CXCL5, MACF1, RFK, OSMR, TAB3, PTPRG, D2HGDH, GOLGA4, DNAJB14, RASSF1, RPS8, DMTF1, SORBS2, WEE1, NABP2, SEC14L2, KIAA2013, IPO13, PRPF6, SPIDR, ZNF770, COL4A1, EXOC6B, CHSY1, HAX1, BRIX1, HM13, TMEM52, ABCB8, OSBPL9, TAF6, RFC3, MAP3K13, EPB41L4B, NCK2, S100A11, ITSN1, COBLL1, GLRX3, ECE1, BSCL2, FNIP2, SF3B6, XBP1, XPC, IK, CHD9, RAP2C, ZNF608, PHKA2, SNX21, YLPM1, ANKRD27, GEM, SHISA4, SCAF1, PPP1R7, FRMD5, PHRF1, STAT3, TRIM13, SH3RF1, FADS2, SELENOP, CPEB4, DOCK9, S100A10, LONP2, SP110, KLHDC8B, PHF21A, CCNYL1, TSPYL4, ITM2B, FCHSD2, RSRC2, RHOQ, TPM4, GTF3C1, NAV2, PRPF8, SRCAP, COPS2, YKT6, HIGD1A, ASPNAT, CTNND1, DNAJC11, LAPTM4A, ACTR2, SP3, SIVA1, ZXDC, PAPPA, ADO, PUS3, CMTM6, NUDT21, SNRPB2, SYAP1, FN3K, DDX18, FGF2, BTF3, CIRSR, ABCE1, ITGB1BP1, TMTC3, KHDRBS1, ATP1B1, RHEB, CSGALNACT2, ANKFY1, PFKFB4, TM7SF2, STARD3NL, ZNF655, FST, SYNE1, RNPS1, TMEM179B, PTPN9, ELK4, CCNL2, SNRPB, IER3IP1, HSPA1A, SREK1IP1, MTMR4, EXOC7, RPL35A, NPIPB5, LRP4, FDX1, MAP3K7, SEPTIN10, UBE2Q1, SERPINA1, RPL39L, CTNNA1, MYL12A, YY1AP1, SRP14, U2SURP, ISCU, UBE2K, EIF4H, ARL6IP4, SEPTIN2, C1orf198, SLC5A3, SUPT3H, PLEC, SLC25A32, CUL2, ATF7IP, CELF1, PGRMC1, SPOPL, POLA1, SLU7, AMFR, CLDN15, SAMD8, SEMA7A, CCDC134, ERCC1, BCAR1, RDH14, PRXL2A, ZNG1C, IL13RA1, PPHLN1, TOMM20, EEF1E1, PGM1, CTDSPL2, PDLIM5, SMPD4, MOV10, WBP1L, NIFK, HNRNPA3, MFSD11, WWTR1, SH2B3, RPL37A, HNRNPAB, XPO7, SOCS6, YAP1, DDIT4, ARHGEF2, COX6C, ZBTB43, INTS3, ACIN1, GYS1, TECRL, FBXO28, RANBP3, MOCOS, IGFBP1, TMEM14B, ACLY, SPARCL1, BPNT2, ALKBH3, EXOC2, TRIM28, CDC37L1, KCNK1, VMA21, YWHAH, VCAM1, ZCCHC17, CEP192, CAV1, GNAI1, SLC38A2, FPR1, SCARB2, SYF2, SLC33A1, RDH10, HTT, ALCAM, RAP2A, RCAN1, PDE12, CBX3, TMEM63B, PPP3CB, WAC, CACNA2D1, NAPB, PIM2, NTAQ1, UBE2J1, PRKCH, ABCB6, PIP4K2B, EID2, ERGIC2, TMSB10, GPHRB, EPN3, ETNK1, FAM53B, CALU, MAN2B1, B4GALT3, RALGAPA2, CAPN7, HSPA13, AP1G2, COG5, C21orf91, ANAPC2, ARPC3, CCNY, GFM1, PSMD7, P4HA1, TMUB1, RBMXL1, NMRAL1, MRPL52, ATF1, TAF13, SPRY2, PPTC7, NME2, GUSB, MXI1, HAUS7, TBC1D22A, FXYD6, GOLGA3, HYOU1, RAMAC, IDS, CHMP3, CSDC2, ABHD11, SCAMP3, FUBP1, CLUH, SV2A, CD99, CDC42SE1, PHTF2, MTARC2, MT1X, CRY2, ACSS2, UBE2B, RELT, RAB3GAP1, RAPH1, TES, YPEL5, GALNT7, TMEM50A, ALS2, ZC3H12C, LACTB, NR3C1, RBBP9, RBM5, RBM47, LAPTM4B, HECTD1, RTCA, USP11, NUDT19, DDX21, COL3A1, IL6R, FYTTD1, FRMD6, TTLL12, NT5C3A, SMIM15, SPOP, WDR74, MCMBP, BDNF, MAP1LC3B, CDV3, TAB2, SUDS3, TMEM91, GTPBP4, FOXP1, PIP5K1C, SPOCK3, TFAM, SLC25A28, ZBTB4, LARP1B, PNPLA3, CCL2, ID2, GAPDH, SPATC1L, SNCA, PIGO, CAPRIN1, RPS19, KAT7, RACGAP1, ATP6V1D, RPGR, SMN1, SLC38A7, MAP2K5, DUSP11, FBXO21, OGFRL1, MTG1, HMGB1, PPP4R2, USP54, MAT2A, NAF1, SLMAP, NTMT1, FBRSL1, HINT1, CYB5R3, TMEM163, GNB4, GSPT2, KREMEN1, SNX19, EDC3, CCDC82, TBL1X, CHRAC1, SNRNP27, TAX1BP3, ADGRF4, FNIP1, PHF3, ERH, NEFH, FAM107B, HSPA1B, MBNL3, CCKBR, YTHDF3, MED21, SBDS, AQP11, PLEKHG1, ARL6IP5, UCP2, WASL, PLIN2, PREP, SLC25A1, MSN, LONRF1, ZEB2, RPL12, CEP57, NR4A1, CALM2, TSC22D4, TMEM132A, RHBDD2, KITLG, SERGEF, CLDND1, SNRPD2, KIFBP, SLC50A1, NHSL3, RPL7A, COPE, UBA52, BASP1, ITGAV, PLK2, YWHAG, RPL38, GNAS, ENO2, VBP1, SMC4, IFIT5, PPP1R13L, CLCF1, PIGW, LARP4, KDM4A, ARPC4, SLC39A9, COMMD10, LPP, MAP2K1, IL6ST, MKNK2, IAH1, COMMD8, BCL7B, DDX6, HSD17B11, UGP2, DEMA1, MAK16, ACVRL1, C7, BZW1, GATA4, MMAB, CHD6, RPL30, DNAAF9, UTP11, TMED7, GPR34, PSMD11, WDR13, EIF4G1, ARF6, DAZAP1, HNRNPDL, SELENON, RTL8B, GOLT1B, ZNF627, CDC50A, HAUS2, DNAJB4, PARL, XRCC6, HSP90AB1, ZNF587B, RPE, UBL3, SUPT6H, CEP15, EIF3E, ATRN, GNPNAT1, SMC3, NEDD4, CYP51A1, PPP2R2A, RPTOR, UBALD2, SORBS3, MTDH, COP1, JOSD1, XPO5, BCL10, CLDN3, ZNF749, FHOD3, TNFRSF12A, TMSB4X, FBXW7, EIF2S1, ZNF644, USP5, OCRL, NMD3, PMP22, TMEM59, CAMLG, ANXA6, NKAPD1, TIMP3, HNRNPA2B1, SLC16A7, PITPNM1, MTMR6, ROR1, KIAA0319L, MORN2, RNF141, CHORDC1, IPO9, MLXIPL, CENPT, ANKRD1, DIABLO, RPS15A, CD81, STK38L, SETDB2, PRUNE2, HCCS, RPL6, SERINC1, RPL24, ACTR3, SDE2, EHMT2, TBC1D15, NAP1L1, CYCS, EREG, KCNH2, RNF208, HPRT1, TBC1D9B, DUSP12, CAMTA1, ZDHHC5, KLF10, RAI14, NUS1, LAMC1, GNG12, CDIP1, SLC25A51, UBA2, PCOLCE2, RUSC2, ATP8A1, SMOC2, MEIS2, ERBB4, TDG, GATAD2A, RHOC, PPM1L, RPS27L, MYOF, DCUN1D3, TNRC6B, ZNF227, GPC1, ODC1, CTSO, UQCC4, ATOSA, NMT2, ADSS2, RFLNB, MRPL50, CLASP2, SGMS2, ABCA8, ZNF24, GCDH, FURIN, SRXN1, CDH6, ATP6V1G1, CEP20, ACSS3, ULK1, C1R, CLN3, CLDN12, CNOT3, SMURF1, SPRED1, ANO10, ACP2, PSMD12, TXNDC9, HIPK2, ATP6AP2, CDC42BPB, CSNK1D, NHERF1, OTUD3, PLAAT5, IFNGR1, NPC2, LAMP2, WTAP, FEM1C, HNRNPH1, RPS9, MPND, WDR37, KLF11, EID1, DR1, PLCB3, RPRD1B, CAVIN1, U2AF1, NCOA2, TLE1, RPL22, MAU2, PCSK5, ATP1A1, ABL2, PTGER2, NOAZFP, CMPK1, NBPF12, SELENOM, PTGS2, BNIP1, SLC3A2, MRPL45, ZNF451, PSMD8, EXOC3, XPO6, SARAF, SRSF10, REC8, EPHA2, MDK, NACA, TYMP, PHF14, CAMKK2, EIF1B, GLRX, GNL3, PAK2, FOXRED2, WHRN, UBE2J2, CEP170, CPM, SMOX, TCEAL3, LIMS4, ETF1, AACS, HTATSF1, RNF114, HOMER1, FSTL3, NCOR2, MEGF8, SH3BGRL, TXNRD1, RHOBTB3, DNAAF5, MFHAS1, CCNA1, SREBF2, FAM171A1, LGALS1, CNN3, USP12, ZNF654, TRAPPC11, MBD4, HDHD3, KRAS, AREG, COPRS, LLPH, MAGT1, MOSPD1, ATG2B, SFT2D2, PHIP, RABGAP1, SLC6A8, BBS2, PLA2G6, LRRC8C, SNN, ZBTB16, RO60, LGALS12, VAMP3, CHD2, TYK2, AVEN, ABHD5, ZNF532, IPO7, MGAT5, UNC13B, CCDC69, TIMM44, R3HDM1, ADAMTS1, TFPI, KIF13A, EPS8, SLC39A10, RPL41, TGFBR1, SEC31A, GCLM, TM4SF1, DNAJC13, PLP1, HIF1A, MPC1, USP24, ADAM9, NGDN, LGALS3, DEGS1, TSC22D3, ZMPSTE24, IQGAP1, PTK2, BCCIP, ABHD6, TRMT6, NBAS, BTF3L4, GARS1, KMT2E, JCAD, SOCS4, RAB13, POLR2D, RAB8B, SYNCRIP, C3orf38, UNC119, MED13, NFKB1, WDR75, C1RL, ATP11B, TRMT1, DBF4, SLC39A3, CMTR1, PREPL, PPP6R2, GPS1, BCKDHB, ZMYM3, PRKCA, CEBPB, EEF1B2, DNAJC5, APPL1, HNRNPR, CUTA, RAB9A, CDKN1B, MRPS34, DDX24, SCAF11, NRBF2, HEXB, HGF, UBR4, TERF2IP, AOPEP, SMYD3, RGPD1, RPL21, PFDN4, ARHGEF3, LRP8, ANXA7, GNG10, CLTC, H2BC6, MVK, MRPL33, SEL1L3, LCMT1, VPS29, GTF2IRD2B, BID, PODXL, EIF4G2, VAPA, ATL2, SH3BGRL3, TMED5, RGS10, RPL14, RPS16, SULT1A1, FAM168A, MOGS, ARFGEF1, DAB2, SMIM12, RPL5, ATP5F1C, BORCS7, YY1, REPS1, ZDHHC20, DHX38, LIN7C, PDCD6, PTPRF, RBP1, MED10, IARS1, IPO8, DOLK, RGPD2, TNNI3, GNAQ, JMJD1C, CPVL, EMC1, KLHL36, CANX, MTR, THBS1, AVL9, FTSJ1, DHCR7, TBC1D17, PLP2, ARHGAP42, TP53BP1, PSMA3, KLHL5, CIC, CC2D1B, DCUN1D5, TNRC18, LMBR1, DRC9, ROMO1, AHR, LEPROT, ENAH, MRPS12, SEC23A, ZNF521, MRAP, MYO18A, RPS2, ADK, AKAP5, C5orf24, RPS4X, CTSA, PPP1R2, GYG2, LARP1, SSH1, ANPEP, UHMK1, LRP12, RPL39, ZBED5, BRK1, SP140L, POLR2A, FAM111A, TTC12, PDXDC1, ZNF639, TRMT10C, SET, RSU1, RAN, POFUT1, EIF3J, CAPZA2, LSS, FDFT1, TWSG1, RPL36A, H3-3A, PDE5A, CFLAR, UBE2E3, MAPKAPK2, DVL2, DSTN, SCYL2, HMOX2, PURB, UTP23, CRIP2, ST3GAL1, RNF213, SUPT20H, HUWE1, KPNA3, GRAMD1A, RPS25, TXN, CCDC117, AHNAK, PRKAR2B, CLASP1, NDUFB10, LHFPL2, AP5Z1, CWC22, HDAC2, RPN2, RAB7A, FABP3, CUL1, LMBRD1, FARP2, TET3, ZDHHC3, SON, SOCS5, BAZ1B, STMP1, HDGFL2, MATR3, KRT18, NDUFA5, SBF2, PPFIA1, SERPINE1, RNH1, USP14, EXOC4, PIP5K1A, ITPR1, FN1, RBM3, ARPC5L, CFH, SRRM2, PIGT, AUTS2, B4GAT1, PCID2, SMS, SCOC, PRDX4, UQCR10, ARPC2, FAM117A, ABCD1, YAF2, TOMM34, SNX8, ZNF761, MRPL3, CUL7, MAP1A, FAM3C, ARL4A, TM9SF3, TAP1, SLC25A23, PSME1, NISCH, SNAPC3, LUM, ANXA5, PARP4, YME1L1, ZNF768, SEPTIN9, RAB31, COPS8, AQP3, CDK2, DCP1A, CSPP1, CCDC57, ZNFX1, OPHN1, BTD, SRFBP1, MAP3K6, CXXC5, ZC3H4, BTBD1, PDLIM4, CHURC1, FASN, TMEM167A, MDFIC, RBM4, ATP10D, WSB1, OSBPL6, MBIP, HNRNPC, ZC3HAV1, SPTY2D1, UBE2I, WSB2, ASPSCR1, EBP, SPTAN1, LDHA, DPY19L1, ZNG1E, LXN, AXL, TMEM243, C5orf15, NUP188, ZNF121, CD2BP2, RNF20, H2AJ, YEATS2, LAS1L, RPL11, RPL7, SPP1, FHL2, PRKCSH, CILK1, ACAA2, NDP, MAD2L1BP, UTP15, TMEM129, TMEM158, ZMIZ1, PPP2R3C, RPL27A, NOLC1, CHMP2B, AMMECR1, CCDC186, TIMP2, POLG2, STAMBP, SSBP4, C1D, RPS18, PTP4A2, BUD31, LITAF, FAAP100, DENND4C, EIF3M, PRRC2A, BCL2L1, ZNF335, HSF1, TVP23B, GALNT15, RNF11, RAB5A, CMKLR2, PEA15, SETD1A, SCAMP2, TM2D1, LYSMD3, GINM1, C2orf69, FBXO3, RPL31, TMX1, HECTD4, RPLP2, PLEKHO1, LURAP1L, CAP1, PGAP2, GNG2, UBR3, CCNJ, SNAPC1, C2CD2, GTF3C6, NAXE, DAGLB, URB1, ALDH3A2, NCOA6, IDH1, RAP1B, AGPS, CRISPLD2, PFKP, AR, LIPE, PXK, B4GALT5, RPL10, PCBP2, ARRDC3, KCTD6, ALAD, PPP3R1, MLF1, NPM3, USO1, CAV2, MYL6, SLTM, ERVK3-1, EIF2AK3, ATG9A, SRA1, PRPSAP2, SGPP1, ABCA3, PRR12, FBRS, KBTBD2, COX7B, GNA11, DDHD2, TMEM164, PTMS, DGCR2, COX7A2, PNMA8A, RPL26L1, DPM1, KAT2A, LMNA

Column: 43587_2025_927_MOESM2_ESM.xlsx-6_DEG_of_RNA-seq-Unnamed_2
Genes (1505): SLC25A28, ACTR2, TMEM167A, ODC1, RPL4, MFSD11, SRP14, RPGR, ACVR1, GNG10, TMEM229B, RPL11, KCTD6, EMC6, MDH2, MPND, MSN, DIABLO, PLCB3, TRMT6, LCMT1, SRSF10, TK2, PFKP, SMPD4, ATP5F1C, USP24, CNN3, UHMK1, ETF1, EIF4G1, PDCD6, POU2F1, TET3, ZSCAN18, ARL6IP4, SNAPC1, FGF2, NRAS, SEC14L1, GPS1, LUM, MATR3, PNPLA3, CMKLR2, CDC37L1, MXI1, FRMD5, MAP1LC3B2, TBC1D9B, FDX1, HNRNPDL, GLRX, BBS2, TOP2B, STK17B, LRP12, NOAZFP, MORN2, RPS16, E2F7, ABRACL, TYK2, RPS23, ALDH3A2, NPLOC4, HNRNPR, KIF13A, EIF3E, RPLP2, MORF4L2, ZNF687, CUL1, ABCC4, LCT, DPH3, HINT1, PPHLN1, CDK2, ACSS3, ADO, BCAR1, TP53BP1, LRRC8D, KHDRBS1, LONRF1, FCHSD2, YARS1, TMEM50A, ANKFY1, THBS1, DCTD, MAP3K15, TPM2, SMIM12, PEA15, YEATS2, RAB18, REPS1, ARRDC3, ZBTB16, RACGAP1, CCNH, SRXN1, HSPA1A, HDHD3, SPEN, NAPG, ERVK3-1, YAF2, RHOBTB3, PIK3R2, ZMYND8, PLAAT5, CAV2, GPSM1, GNA11, UFM1, HSPA1B, COL4A1, SBF2, EPHA2, HSPH1, SRCAP, YPEL5, LYSMD3, PTBP3, DOCK9, STRAP, TAX1BP3, HSPA13, ABCB8, GEM, SPIDR, ATP1B1, RPL39, DPYD, PRPF6, DSE, PUS3, MLF1, MOCOS, SET, CCNYL1, TMEM129, SLC25A32, CTSA, ARL4A, MGAT5, C21orf91, FSTL3, LMBR1, DENND4C, CCDC117, MKNK2, ANKRD1, LIPE, PIGT, SPRY2, GADD45G, CILK1, NHSL3, OSMR, SPCS1, CAMLG, GJA1, PPP1R7, ZNF627, YTHDF3, PIP5K1C, CLIC4, RPL10, ARFGEF1, VPS39, SYAP1, PSME1, TGM4, NISCH, MLXIPL, COL3A1, ZMYM3, SAMD8, RELT, GALC, USP32, FPR1, AKAP5, CMTR1, LIMS1, TUBB4A, SRRM2, ZEB2, TXNRD1, PMP22, RANBP3, RPL38, RTL8B, RNF20, HNRNPAB, PHLDA1, SLC25A51, PCID2, KCTD9, STK38L, RBM47, RTCA, EDC3, LACTB, CMTM6, MOSPD1, SEC23A, UBA2, COX6C, WBP1L, MVK, CEP192, ARHGEF2, SLC71A1, MBIP, NGDN, RAB3GAP1, MAP3K6, EPS8, CDC50A, RAP1B, MED10, BID, CCDC186, XPO5, PREP, ZDHHC20, H2AJ, ELK4, DPM1, SMS, VCAM1, STAT3, ST3GAL1, EEF1B2, INPP1, IL13RA1, DHCR7, SLC3A2, SFT2D2, ZNFX1, BMERB1, CTNNA1, PPFIA1, SELENOT, EPB41L4B, DUSP12, ATP10D, ABCB6, AFG3L2, P4HA1, ACYP1, SEMA7A, PLK2, ROR1, VBP1, ELP3, COX11, CCDC69, SULT1A1, GTPBP4, UBR3, COPE, SUPT3H, PIP4K2B, SERTAD2, PTPRF, RUSC2, TANC1, CEP57, MPC1, SMC4, DRC9, OSTM1, CEP20, ARHGAP21, RPS17, NPIPB5, DRAP1, LXN, DDX21, SHISA4, PHKA2, ECE1, SMOC2, PPP4R2, XPC, RDX, TTLL12, B4GALT5, SLC25A23, NAPB, COX7B, KRAS, SMG5, FOXN2, RNF213, ZNF430, PARP4, CCNA1, CTDSPL2, COL6A2, PFDN4, ANXA4, PIGO, VAPA, RPL7A, TBC1D23, MAU2, ZNF639, SPTAN1, FHL2, FAM117A, ARSK, HTATSF1, DSTN, EHMT2, NEBL, HIPK2, MCMBP, FZD7, LSM6, SNRPB, RPS4X, CNN2, CLDN12, RAP2C, DPY19L1, MRPL52, AVEN, SELENON, ATRN, PNMA8A, SLMAP, PTP4A2, MRPL33, FOSL1, SETD1A, SPOP, DDX24, SP140L, OLA1, TSC22D3, TPGS2, KDM4A, MAT2A, PCBP2, ACVRL1, PPP1R13L, ARPC2, LAPTM4B, EIF4B, TES, PHTF2, MOB3A, ABL2, RAP2A, IDH1, NAP1L1, EEF1D, TAF13, RFK, SMAD5, ARF6, EXOC6B, AMFR, SGMS2, RALGAPA2, ETNK1, UQCC4, ID2, KLF10, TPM1, COXFA4, RNF141, RAB22A, PARP9, TM2D1, FAM107B, SIVA1, SEC62, SLK, PPP1R2, EP300, CLMP, PDLIM5, AP5Z1, C2orf66, ZMIZ1, NME2, NEFH, ABCA3, PER1, TYMP, GPR34, GOLM2, FBRS, CPM, B4GAT1, GCDH, HAUS7, MOV10, NT5C3A, NEDD4, CHSY1, NDUFA5, RAPH1, SCYL2, COX7A2, ZNF587B, CPEB4, RNF114, NCK2, PHIP, CAVIN1, UNC5C, CLDN15, PTPN9, RPS8, UBE2Q1, ITM2B, RAMAC, PCGF5, C1D, AOPEP, DBF4, DEPTOR, FEM1C, COL6A3, FAM53B, ACIN1, PTPRG, LDHA, SLC6A8, SARAF, CSPP1, SLC38A2, MERTK, PIP5K1A, MAP4, S100A11, SORBS3, FOXK2, ULK3, CXXC5, ZNF644, BCCIP, ZC3H12C, TRIM5, PSMD7, USP9X, KDM3B, MAPRE1, PRUNE2, GFUS, SDE2, SCAMP3, VMA21, MYL6, SNN, PAPPA, SNCA, TNRC18, MDK, EIF4E, SEC23B, HGF, CYB5R3, GSPT2, DUSP23, FN1, AHR, CSNK1D, DCUN1D3, MTG1, CMPK1, MRPL3, CNPY3, MACIR, SNRPD2, BEX4, ATP6V1D, TMEM254, PPP2R2A, MAP3K7, CARM1, MOGS, PDE12, NSG1, EIF1B, COG5, CDIP1, DCTN6, ANO10, LMBRD1, LHFPL2, HERC1, RPL35A, CAPZA2, PHF3, WSB2, DHX16, USO1, XBP1, LITAF, WDR20, GTF3C1, FUBP1, PCSK9, SLC39A3, SV2A, KCNH2, SNX27, HPS5, PRDX4, CAPN1, EREG, SPRED1, LEPROT, HECTD1, WASL, URB1, C1orf198, VEGFA, USP54, SARDH, FURIN, TOMM70, SLC39A10, ANTXR2, CRY2, ZNG1E, RNF11, PTOV1, MBNL3, KRT18, C1R, IPO8, EXOC3, HSD17B11, RPRD1B, RPL39L, NR3C1, DUSP11, WDR37, CIC, PTGER2, TM7SF2, RPE, AVL9, SUDS3, YY1AP1, PRR12, IPO13, ANXA5, SOCS6, EMC1, NUDT19, HM13, RNPS1, TMEM63A, UGCG, PHF6, CHMP2B, UBALD2, RPL36A, PDK3, TOMM34, PHRF1, PRPSAP2, NCKAP5L, MTDH, BPNT2, GINM1, ATP5PF, MMAB, GNPNAT1, PCSK5, GPHRB, LIFR, EPN3, RPS18, MRPL50, LRP4, DNAJC13, NSMCE2, FXYD6, CCDC57, RBM5, TM4SF1, MAP3K13, SNRNP200, ZNF121, LLPH, CTSO, ADK, SKIC2, WDR13, IARS1, RELL1, NR4A1, TBC1D15, GYG2, AP1G2, PPP1CB, HSPG2, YWHAQ, ACSM3, RAI14, USP12, CAMKK2, SLC25A1, CAPN7, NKAPD1, YWHAH, YRDC, RPL31, XPO6, ABHD11, SNRPF, SYNE1, TPM4, MRPL45, RPS19, LAMP2, COL4A2, CHRAC1, MED13, PIP4K2A, ZNF521, SOCS5, GNB4, ATP11B, IGFBP1, FABP3, ARHGAP42, EIF4G2, DOCK7, CDK16, TM9SF3, BCL2L13, PIGW, PPP6R2, NCOR2, EIF3M, POLR2A, RPL5, DCUN1D5, CUL7, ZNF761, DAZAP1, ERH, FAM111A, FDFT1, RPL12, RBP1, RAB4B, KIAA2013, LARP1, IL6ST, HSP90AA1, FBXO21, FHOD3, DCP1A, LAPTM4A, C1RL, BCKDHB, YLPM1, ARPC3, NUS1, RPL21, S100A10, HSP90AB1, RPS27, GUCD1, RBM3, C3orf38, ZMPSTE24, IPO9, ZNF227, ZCCHC17, PLP2, NTAQ1, SCAMP2, TMED2, LSM8, PPM1A, BMP8B, RCAN1, SLC50A1, SUPT20H, COPRS, WWTR1, UBLCP1, TSPYL4, CFH, ARPC4, CSDC2, NAXE, DNAAF5, ZBTB4, RPS2, HUWE1, AXL, KPNA3, RABGAP1, CC2D1B, CNOT10, SREK1IP1, SLC16A7, ALS2, FBXO28, TMTC3, OAF, CDH6, TCEAL9, SMURF1, CHD9, TNRC6B, BORCS7, NPC2, GCLM, SF3B6, TBL1X, PRXL2A, TMEM164, FBXO3, CCKBR, ZFAND2A, ZBTB43, SCARB2, ZNF768, ERCC1, ITGB1BP1, RSL24D1, ACSS2, PARL, UBE2B, ZNF493, EIF2S3, LGALS12, TMEM91, PLEKHO1, TFAM, MYO18A, EML3, SMIM15, CHD2, BUD31, LSS, ACTR3, UBA52, GNG2, CD99, CLUH, NAB2, CCBE1, ANKRD27, NR4A2, SH3BGRL3, BSCL2, ZNF532, OCRL, ELP6, NMD3, PTMS, ABCE1, ISCU, TCEAL3, CDC42SE1, SBDS, LIMS4, NAV2, SYF2, TMEM163, RPL10A, RGPD2, POMP, CIAO2A, TCEAL1, GOLT1B, SORBS2, ATP6V0E2, PGM1, WEE1, PCNX3, CDKN1B, HDAC2, CPVL, ITPR1, MTMR4, PHF21A, HOMER1, CRYBG3, ZNF24, OSBPL6, DYNC2I1, RGS10, TDG, PLP1, POFUT1, BTF3L4, MTR, TIMP2, POLR2D, ANAPC2, BCL7B, PSENEN, CCNY, FNIP2, SREBF2, GCN1, PLIN2, RAB8B, TGFBR1, ATP6V1G1, LURAP1L, ABCD1, CCNJ, AACS, TMEM14B, TAGLN, SPP1, JMJD1C, OSBPL9, GNG12, NPTX2, NUP188, SP3, HCCS, UNC13B, NBAS, ADAMTS1, ST6GALNAC6, EXOC7, PPTC7, MYL12A, NCOA2, MTPN, SELENOP, LPP, WDR75, EID1, SLC39A9, POLG2, CLCN6, NMT2, BASP1, ADAM9, SLU7, ACTB, FAAP100, GYS1, MRPS12, PLEKHH1, PURB, PDCD4, AKAP12, D2HGDH, COP1, CTNND1, LRIG1, HSF1, SOD2, PC, AGO3, RBMXL1, WAC, HPRT1, CD81, RPLP0, LRP8, COMMD10, NBPF12, RHBDD2, DAGLB, EBP, GNAI1, RGPD1, GPC1, SYNCRIP, INTS3, DGCR2, TMEM158, NCOA7, C5orf24, PSMA3, GRPEL2, NDUFB10, CAP1, CLTCL1, SLC35E2B, RPL7, C5orf15, TLE1, CYCS, GALNT7, EXOC4, ZNF217, HMGB1, RPL13A, GBA2, ATP8A1, TMEM179B, ACACA, BRK1, SCAF1, BCOR, PUM3, HNRNPC, MEGF8, BDNF, PDLIM4, NHERF1, IQGAP1, CLDND1, ZNF654, MAP2K5, KTN1, DUSP16, GATA6, DAB2, GTF2IRD2B, TMX1, DDX18, UBE2J1, DEK, CLTC, FBXW7, MRAP, IL6R, RBM17, SEL1L3, UGP2, SRFBP1, NTMT1, NCOA6, ERGIC2, RHOQ, TBC1D22A, FBRSL1, AR, HSPB3, UQCR10, PPP1R18, RBM4, FAM168A, KLC1, TBC1D17, DDX6, TNFRSF12A, FOXP1, LAMC1, HERC2, LGALS3, SSH1, UCP2, CALM2, RABL2B, NPIPB4, PHF14, ITM2C, GNAS, BTF3, PCNP, ZNF749, FNIP1, GAPDH, H3-3A, DHX38, PRKCH, LMNA, RSRC1, ZC3HAV1, NPIPB3, PLEC, ATOSA, TMEM63B, HARS1, RDH14, RPL37A, GLG1, DUOXA2, ENO2, TXNDC9, MDFIC, IPO7, MAPKAPK2, FOXRED2, AMZ2, CAMTA1, COMMD8, SLC33A1, WTAP, MAF, MBD6, RAB31, RSU1, RNH1, TMEM200A, WDR74, MTMR6, U2SURP, DNAAF9, ATG9A, RPL26L1, PFKL, SUMF2, WSB1, KLHL5, FKBP5, COPS8, ANPEP, PTGS2, TTC12, APPL1, ATP13A3, MAN2B1, YKT6, FAM3C, TMEM59, CSGALNACT2, FAM117B, GOLGA4, GTF3C6, CEBPZOS, GALNT15, SMOX, TECRL, SRPK2, FST, CRIP2, SLC5A3, GRAMD1A, CRISPLD2, MYL12B, TMUB1, ACP2, FRMD6, KREMEN1, PRPF8, MOSMO, SNAPC3, SH3BGRL, UBR4, BCL10, ANKRD44, UBL3, SLC38A7, R3HDM1, UBE2I, IVD, YAP1, ALKBH3, ROMO1, CLASP2, ARMCX6, TAB2, CWC22, ZBED5, PDE5A, IGFBP3, SUN2, TPD52, KIAA0319L, C12orf57, SNX19, SELENOM, AGPS, EID2, NADSYN1, ACLY, ARL6IP5, KAT7, XPO7, LGALS1, PSMD8, SPARCL1, STARD3NL, SOCS4, RNF208, TMSB4X, KMT2E, ZNF655, CLDN3, PPP3CB, UBE2K, SETDB2, CNOT3, RPS27L, PDK1, SNRPB2, REEP3, ACAA2, C7, GNL3, LRRC8C, UBE2J2, USP13, HAUS2, RPL30, CAST, PLEKHG1, DYNLT3, OTUD3, CFLAR, TRIOBP, ITGB1, KRT8, GFM1, STAMBP, TRMT1, PREPL, MED21, NMRAL1, BCL2L1, HLA-A, VAMP3, DIS3L2, MEIS2, ULK1, C2orf69, NACA, DIRAS3, FJX1, EIF2S1, THTPA, EIF5A, HIGD1A, PPL, PFKFB4, MVD, PPP1R15A, GATA4, TMEM132A, YME1L1, NABP2, DMTF1, TSC22D4, PPP2R3C, KIFBP, PPM1L, HEXB, NIFK, RPL14, SGPP1, MAGT1, WDR82, ZNF770, RAB9A, LAS1L, TRAPPC11, TTC38, HSF2, ITGAV, RPL22, ENAH, SON, BAZ1B, ARPC5L, AMMECR1, RPL27A, DR1, CUTA, FARP2, ITSN1, PODXL, CDC42BPB, AQP11, NRBF2, WHRN, RHEB, CEP15, FTSJ1, SEC31A, BNIP1, PAK1IP1, YWHAE, SDC4, SERPINE1, CUL2, MAP2K1, HNRNPA2B1, ASPSCR1, RBBP9, DEGS1, SERGEF, SPOCK3, TMEM167B, SERPINA1, RAB13, SAV1, HSD3B2, PI4KA, FN3K, MFHAS1, DDIT4, SH2B3, EIF2AK3, GBF1, PAK4, CXCL5, MYO6, LARP4, AP2A2, TMED5, RASSF1, COPS2, DNAJB14, PSMD12, SNX8, KCNK1, AP3D1, RPS27A, AQP3, PDXDC1, PLXNB3, PITPNM1, GOLGA3, SNRNP27, CAV1, RUFY3, MAP1A, RPS6KA3, JOSD1, SERINC1, PRKCA, UTP15, TMSB10, UTP25, KLF12, IFIT5, RPS25, RPL24, RHOC, PNO1, UBE2E3, DNAJC5, PGAP2, MAD2L1BP, CYP51A1, TFPI, HNRNPA3, DNAJC11, SCAF11, EXOC2, KLHL36, EIF4H, MAK16, TPMT, STX5, ADAM10, C8orf82, RPL41, BTD, NUDT21, OPHN1, MBD2, CDC42EP1, UBALD1, YY1, NPM3, OTUD4, ANXA6, CCL2, SMC3, CEP170, NDEL1, PIM2, SLC19A2, PRRC2A, MAP1LC3B, USP5, COG8, GLRX3, TAF6, HMOX2, CENPT, RAB7A, DIP2A, PPP3R1, HS2ST1, PRSS23, SH3RF1, RPTOR, IMP4, COBLL1, HYOU1, HAX1, IK, TCAF1, HTT, TMEM52, REC8, SERBP1, CHMP4B, SPOPL, ZDHHC5, LONP2, SCOC, KLHDC8B, PRKCSH, CHD6, CDV3, RFLNB, KLC2, CHORDC1, HECTD4, XRCC6, EEF1E1, SMN1, CHMP3, ATF1, PGRMC1, POLR1F, POGZ, EIF1AX, SP110, LIN7C, TRAPPC12, BZW1, CBX3, JCAD, KBTBD2, KITLG, GATAD2A, ATG2B, TRIM28, RPL6, PLA2G6, ADGRF4, KLF11, ABCC3, UTP23, KAT2A, SLC9D1, CLN3, PAK2, TNS2, CD2BP2, SPTY2D1, SNX21, RNF144A, PRPF40A, EIF3J, TOMM20, TRMT10C, RPS9, MRPS34, ZC3H4, IER3IP1, HNRNPK, BTBD2, PTK2, ABHD6, ZDHHC3, TAB3, ANXA7, DEMA1, MARK4, USP14, MSI2, ZNF335, CCDC134, BACC1, EFHD2, ING1, TERF2IP, TM9SF4, GUSB, RSRC2, TBK1, ADSS2, CACNA2D1, CTSD, ATP6AP2, GTF2I, DVL2, PRKAR2B, ERBB4, ZZEF1, TMED7, RASSF4, IAH1, MYOF, ATP1A1, RFC3, ARHGEF3, CTNNAL1, ABHD5, ATP6V0A1, TVP23B, FADS2, RPN2, CALU, MCAM, UBE2V2, ASPNAT, CBLB, PRRC2B, NFKB1, R3HDM2, DAP, TXN, OGFRL1, ECH1, ALCAM, IDS, RDH10, MT1X, MOB1A, FAM171A1, C8orf33, SLTM, S100A6, BRIX1, MKLN1, VPS29, TMEM243, AHNAK, TIMM44, CLASP1, SEC14L2, ARF3, NAF1, NDP, U2AF1, PXK, C2CD2, UNC119, RPS15A, AUTS2, MACF1, B4GALT3, FASN, HIF1A, SPATC1L, RAB5A, TRIM13, MMP19, ADCY9, ZXDC, CCDC82, FGG, PCOLCE2, IFNGR1, CHSY3, DNAJB4, MTHFD2, FYTTD1, POLA1, TIMP3, CHURC1, TNNI3, PSMD11, CEBPB, RNPEP, SSBP4, ZNF608, ZNF451, HNRNPH1, RAD23A, ALAD, NOLC1, SELENOF, FBXO10, SMYD3, AREG, UTP11, CAPRIN1, DDHD2, TWSG1, RAN, SUPT6H, ABCA8, BTBD1, MBD4, DOLK, C1orf115, USP11, SGK1, CLCF1, YWHAG, PPP4R3B, CANX, XPR1, LARP1B, TAP1, ATL2, CELF1, CCNL2, DNM2, ACVR1B, SRA1, GNAQ, STMP1, HSPA9, ATF7IP, TNPO1, DRC8, RO60
